Gene lists read by software from the paper's tables and supplementary files (Rummagene). Names were converted to human gene symbols, whatever the organism studied; row order is not kept.

Genes (5): SMAD9, ENG, ACVRL1, SMAD4, SMAD1
Column: v1.xml-Table_3-Gene_name

Paper: PMC4822159
